Gene lists read by software from the paper's tables and supplementary files (Rummagene). Names were converted to human gene symbols, whatever the organism studied; row order is not kept.

Genes (10): ESR2, ESR1, GATA4, BMPR2, PCNA, AMHR2, BMPR1B, FSHR, BMP15, GATA6
Column: mmc1.docx-1-Table_S2_Related_gene_and_primer_information
Caption: Supplementary Tables 1–6

Paper: PMC7858034
